Source: Rummagene, which extracts columns of genes from supplementary tables. Genes are given as human symbols even where the study used another organism, and not in the table's order.

Genes (777): SV2A HMGXB3 PTCH1 KCND2 IPO4 SLC17A7 ATP1A3 MAPK8IP3 DLG4 TBC1D9 ATF7IP ARHGAP21 TRAPPC10 DYNC1H1 CLTC ALS2 RALGAPB DGKZ LARGE1 PPP6R1 TRIM37 SEPTIN5 PLP1 ARID1A ANK3 BAG6 SIPA1L3 HSP90AB1 KCNH7 CDC42BPB AGRN TLE3 ADGRB2 RAP1GAP2 SETX SBF1 CPT1C BLTP1 TRIP12 APP PIKFYVE KIFC2 ATP2A2 ZIM2 PTK2 KIF21A TNPO2 SLC8A1 SH3BP4 IQSEC3 ACTB NCAM1 ARHGAP23 MICAL2 CAMTA2 DLGAP3 ARHGEF17 EHMT2 NAV3 DDX24 APLP1 ANK2 QKI DOP1A UQCRC1 PPM1E SLC4A4 ATP1B1 PPP2R5B DOP1B RYR2 HIVEP2 ZMIZ2 CACNA1I ADCY5 PIGQ ITPR1 TEF ANKRD17 WWC1 DMWD MAP2 ARHGAP39 AUTS2 ARPP21 CDK16 MON2 PTPN5 ARFGEF1 ANK1 AAK1 DICER1 PUM1 EML2 VAMP2 STK25 WNK1 UBE3C EGR1 GNB1 GSK3B CBX6 DIRAS2 RHOBTB2 TRIM9 NCOA2 NCOA6 ATG2A TRIO ADGRB1 IDS GIT1 CHN2 KIF1B RHOB TMEM151A CACNB1 LMTK3 BCR DPYSL2 BRD4 MAP3K12 SNAP25 AHDC1 CREBBP PLCB1 ADARB1 STOX2 UBE2O TTYH1 ULK1 TPPP PRRC2C SRRM2 CEP170B NAV1 TENM4 SYT7 SLC22A17 LRRC8B NSMF STXBP5 EHMT1 MAST1 TTC3 WNK2 RALGDS PPP3CA AGPAT3 COPG1 KIF1A ARAP2 TSHZ1 GRIK5 MAST4 DENND5A JAK1 SLC25A23 BLTP3B MMP24 FAT1 CLSTN1 SCN8A UBAP2L CASKIN1 MED13 EXTL3 TAOK1 PIP5K1C MAST2 APBA1 GRIN1 CACNA1A GRM5 PLCH2 PRPF8 CAMKK2 MED16 LRP1 EIF4G3 DTX1 MYO5A MADD ATP6V0A1 KCNQ2 DISP2 PTPRF CAND1 CELSR3 BRSK2 WASF1 CHD3 INPP4A DAB2IP ARVCF PCDHAC2 CAMSAP2 SPTBN1 SLC12A5 CELF5 SLITRK5 CRMP1 ARHGEF11 BIRC6 DOCK9 MYH10 LRRC7 UBR5 PPP2R1A ATMIN SALL2 TTBK1 BMPR2 ANKRD11 DIP2A KIF3C NFIX MACF1 SEC14L1 MAPK1 CHD6 CLEC16A NRIP1 ARHGEF2 HDLBP CABIN1 AFF4 GRIN2B NPTXR SYNJ1 DAPK1 ATP5F1A DMXL2 PAK6 MAGI2 DPP8 PCDHGC5 ARHGEF12 PTEN KIAA1549L NGEF ACLY CIT KIF5C FAT2 DLG5 PDE2A KIF5A KNDC1 AKT3 SEZ6L2 KDM5C KMT2C TSPYL4 COBL PRKCG CNP SLC6A1 HCN2 MYO18A ATG9A NFIC NWD1 PINK1 DNM1 PJA2 POLR2A PHYHIP ARRB1 ZNF106 SORBS2 RAPGEF2 ZNF704 MBP SECISBP2L GTF3C2 KCNMA1 PTK2B ATP5F1B TRIM3 HIPK2 ADCY1 JPH4 ARFGEF3 MAP7D1 HDAC4 SETD5 FHIP1B DHX30 WDR6 SPEG IQSEC2 MGAT5B ZNF521 ZFR IGSF9B GABBR1 RIPOR1 REV3L AP2A2 HK1 SHANK1 GABBR2 FOXK2 GNAO1 SIPA1L1 FKBP8 CCSER2 CUX1 MAPK4 FBXO41 SON DIP2C AKAP9 SCAP MYCBP2 HNRNPUL1 ARID2 PTPN11 MINK1 ALDOC FRMPD4 CPLX1 AGO2 FAM171B RAPGEFL1 AP1B1 NLGN3 WDFY3 USP32 TRAK2 GRAMD1B DSCAM MFHAS1 RAP1GAP TMOD2 KAT6A LRRN2 ATP1A2 CAMK2N1 LMTK2 AP3D1 NEURL4 HIVEP1 EEF1A2 SLC4A3 MTOR PLXNB1 STXBP1 UBQLN1 CDKL5 DCAF6 ARHGAP32 ZCCHC14 SLC8A2 OGDH AGTPBP1 EPHA4 PKD1 PDE8B UBR3 TRO DCLK1 USP5 ATP6V0D1 ARID1B AREL1 YWHAG BAZ2A TNS3 SKI SNPH AFF3 GNAS RELN NCKAP1 DAGLA PRRC2A PDS5B ENC1 NSF C2CD2L IRF2BPL ZNF827 CDK17 KCNQ3 CIC IPO13 PRR12 FYN ASPNAT NHSL1 GRM4 KMT2E PACS2 PER1 LRP8 AGAP3 PDE4B SREBF2 SPEN TNK2 TCF4 BCL9L BPTF EP300 ATXN1 FAM91A1 BCAN ARHGAP33 NTRK3 KCNT1 BSN SYNPO MAPKBP1 PHF20 OXR1 FASN MTCL1 IRS2 CAMTA1 PRICKLE2 ABCG1 SPTBN2 UBQLN2 SLC24A2 EEF2 CDK5R2 BRINP2 CUL9 MAP1A SYN1 PDZD8 SPAG9 PI4KA GNAL PRRC2B HIPK1 TMEM132A SRGAP3 RTN4R APOE CACNA1G SMARCA4 TOGARAM1 LINGO1 STRN4 HERC1 IPO5 SEC16A GPAM PACS1 SPTB MTMR4 SLC12A6 NSD1 LRRC4B EPB41L1 XPO6 USF3 ZMIZ1 DDN KDM4B PCLO PRKACB ARHGAP20 BRSK1 SLC6A17 EIF4G1 SGIP1 PTPRD USP9X EMC1 SORT1 TUBB4A ARHGAP35 TTYH3 LPIN2 CUX2 PPP2R2C ZER1 CHD4 NTRK2 DCTN1 PPARGC1A SGSM2 PTPRS MBD5 NF1 MED13L TBC1D9B DST ATN1 DLGAP2 ADNP NRGN HIVEP3 MTCL2 ELFN2 CDK5R1 NDRG4 TLN2 PHF12 PITPNM1 KCNA2 CKB PGM2L1 TCAF1 SMARCC2 AJM1 NEDD4 SEC23A DTNA CLASP1 RERE CPE NRXN2 UNC13A B3GAT1 ATP9A ADAP1 FSCN1 SYNE1 CPLX2 AGO1 PTPRN2 PPP6R2 CHN1 ARHGAP44 UNC13C ICE1 DOCK3 ASH1L ZSWIM8 JPH3 ZNF462 UBA1 DLC1 CLIP3 TNIK BLTP2 PRKCB CYFIP2 RUSC1 SAP130 ZC3H7B ARHGEF7 PREX2 CKAP5 CADPS PITPNM2 NCDN CLASP2 SHANK2 XPO7 APC PREX1 R3HDM1 CACNA1E ATG2B KDM6B NCOR2 SASH1 GLUL PLD3 AMPH NEURL1 ITSN1 ABCA2 ABR UBE3B CLCN3 ZFHX2 LARS2 TRPM3 EPN1 RAPGEF4 HCFC1 SEPTIN3 SAMD4B PCDH9 MAP4K4 DIP2B BAP1 ZFYVE1 TNKS TSC2 RIMBP2 PCDH7 DOCK4 SPTAN1 MYT1L DLGAP4 SMPD3 NDST1 FOXO3 KCNH1 SPARCL1 GCN1 NPAS2 NCS1 GNAZ KLHL22 TULP4 ELMO2 PDZD2 AP2A1 ZHX3 NISCH INTS1 RTN1 PKP4 NCOA1 LRRC41 FRY PCNX1 DUSP8 KMT2A DOT1L AKAP6 RGS7BP HUWE1 ACO2 DZANK1 APBB1 APC2 NR2F1 DLGAP1 WDR13 ABCA3 NCOR1 EP400 OLFM1 KALRN LLGL1 PCDH10 ATP13A2 PLXND1 TANC2 PSD MARF1 DIDO1 MAP4 ANKRD52 TCF25 PLXNA1 ULK2 PTPRJ ATP6V1B2 FAT3 RASGRF1 TMEM8B HIPK3 CACNA1B CTNND2 MED14 TAOK2 SIPA1L2 NLGN2 LMTK1 VPS41 RPH3A PPFIA3 THRA PLXNA2 TNRC6B TIAM1 GBF1 SPHKAP MIB1 RASGRP1 MAPK8IP1 GRK2 ADD1 HEATR5B DNAJC6 SLC4A8 CTBP1 KCNH3 TTBK2 RPTOR HTT ZNF365 RC3H2 NRXN1 NACAD R3HDM2 SMARCA2 TRIM2 FAM120A SHANK3 MAGED1 ZEB2 CHD5 GPR158 PUM2 CAMSAP1 PTPRT DLG2 GAS7 GPRIN1 LRP3 MYO16 FCHO1 ADGRL3 PCDH1 SOBP NAV2 TMEM151B UNC5A KLC1 TENM2 SCN2A CACNB3 GRIK3 LHFPL4 TRRAP RC3H1 MRTFB CDC42BPA RALGAPA1 PRKCE AGAP2 NUP98 ATP2B2 NBEA PHLDB1 FAT4 USP22 GPM6A PLEC FBXL16 ARNT2 MAP1B MEF2D ZNF536 SPIRE1 SYNGR1 KCNC3 SPRN SUPT6H TMEM63B RAPGEF1 HDAC5 EIF4G2 KIF21B MYO10 GTF3C1 MTSS2 ARHGEF4 PCNX2 CRTC1 ZC3H4 PCNX3 SORL1 ATP1A1 AGAP1 SRCIN1 ZBTB18 KCNB1 SYT1 VPS13D MAN2A2 GRIN2A SLC1A2 TRPC4AP PFKM NRXN3 TSPOAP1 CELSR2 CHD8 CHST2 GPR162 PLXNA4 PTPRG SPRED1 FBXL19
Column: NIHMS1534152-supplement-7.xlsx-Gene_list-FMRP_target
Caption: selected genes from category 1, 2, and 3 corresponding to gene scoring criteria (https://gene.sfari.org/autdb/GS_Home.do); **Supplementary Table 6**

Genes (522): ADCYAP1R1 USP28 SSBP3 GIT2 ARK2N GRM1 AKAP11 MARK3 RBM5 TRAPPC13 SCN3A SLC7A2 NAV2 ARAP1 SRSF11 CAMK2G REEP6 HNRNPD HM13 ANK2 EPB41L3 GAPVD1 OGDH ST7 KCNQ5 PCNX1 RAPGEF6 LRRFIP2 RELCH MYCBP2 KCND3 TARBP2 STXBP1 MADD KITLG C2CD5 EIF4G1 ADGRB3 PRPF38B SPTAN1 COL6A3 RAB11FIP3 MORF4L1 GPHN MEF2A EXOC1 NRXN3 PBRM1 PTPRD ARHGEF12 ZKSCAN5 GABRG2 DNM1 KCNQ2 LUC7L2 MACROH2A1 CAPN3 TBC1D24 ERI3 SEC31A SEC16A MAP7D1 NFIA STK39 PPFIBP1 R3HDM2 POLDIP3 ATG16L1 EPB41L1 USP47 MYO18A CKAP5 SYNJ1 BPTF USP37 TTC13 ARHGAP21 NRG3 CADPS BLTP1 AP1AR DNM1L ALCAM NLGN2 RSRC2 CACNA1D MEF2D NSD2 ESYT2 PLA2G6 TMEM255A CNOT2 SEC24C NBEAL1 LRRC7 DNM2 PHC3 OSCP1 BBX DOCK4 SCN9A ARHGEF25 NSMF MYBPC1 LAMA2 TNFRSF12A CERT1 MAX LRRFIP1 TTC3 ACIN1 RAI14 MALT1 SPEF2 ZNF385B MUSK SH3GLB2 IQGAP1 HYCC2 WAC MON2 CHL1 MSI1 CYRIB ADD1 HNRNPDL KLC1 RBM39 CACNA1A ATP8A1 PPP1R12A PLEKHA5 VPS13D UNC79 DGKH RBM6 MLLT10 HOOK3 ITPR1 AUTS2 PLEKHM2 BTRC CCNL1 DOCK9 GRIK1 TCERG1 ERC2 NRXN1 CCDC85A CLASP2 FIP1L1 CACNA1S DLG2 FAXC VEGFA ATXN2 CNKSR2 KIF13A MFF LAYN ITGB1 SRC MACF1 UPF3B LRP8 SMARCE1 SORBS2 DIAPH1 RNF152 NDRG3 MYO1B REPS1 PUS7 COL25A1 EPB41L2 FAM168A TOR1AIP2 AFDN CCNL2 ITFG2 ANK1 APBA2 RBM33 EIF1AD TSG101 ADAM15 PPP4R3B ARPP21 HIPK1 EXOC7 RSRP1 VPS13C SEC11A SLC24A2 CAMKK2 DCAF6 SNAP23 ACTB NUMA1 NFIX CSNK1G1 RPN2 EFNA5 CDC42BPA LMAN2L EIF4G3 STRADA ADD3 SULF1 ARMCX1 MBP NFYA SF3B1 KIF1B SCN8A CHTOP GPATCH8 PPP1R9A RUFY3 TTN TBX3 ADAM22 KIF2A PTPRK TRIP10 UNC80 PAK3 LMO7 ROBO2 SHTN1 BCLAF1 OSBPL9 DYNC1I1 BIN1 RHOT1 APP CACNA1C PPFIA3 MTMR1 YTHDC1 RYR1 EVI5 ARID3C FN1 SIDT2 CSDE1 GRIA2 GRIN1 RBFOX1 MAP2K5 DCLK2 CLTC DEPDC1 MYH11 HIVEP2 SRSF6 ARNT KIF1A SHANK3 ADGRB2 FIGN ZNF112 FAT3 PPFIA1 FAM13B NASP IRF2 PTPRS PICALM MYO9B MCM10 RNF115 ACAP2 TKT LRRC20 SRRM1 DST CNNM1 CHKA DEPDC5 PTK2B EMSY SNCAIP KCNQ4 SYNE1 WNK2 EPN2 ECT2 FCHSD2 KIF21A POSTN CRX PEX5L PPP3CA ERBIN G3BP2 CAMK2D HEATR5A CACNA2D1 SH3GLB1 CCDC88A GYG1 IZUMO2 AKAP9 DTNB PAM FRY DCTN1 KCNMA1 ATF2 PROM1 PXDN FOXM1 SLK ATP11C PPFIBP2 TENM4 BRD2 NDRG4 GSN PNPLA6 RYR2 NEB SYT6 TCF7L2 PLCE1 FAT1 TNIK QRICH1 ODF2 TSC22D2 DLG1 ADNP CARMIL2 DYNC1I2 SETD5 BAZ2B TRDN TANC2 APC TIMM44 PRPF40A RPS6KC1 PRRC2B SLC38A10 EPB41 SMARCA2 R3HDM1 MYO9A ABLIM2 CAMSAP1 SMC5 ARFGAP1 PTPRM CDK7 PHF21A TRA2B GRM5 MAST4 MAPK8 CLSTN1 DOCK7 TCF12 ARPC1A CAMK2B UAP1 KRIT1 MAST2 TRAPPC9 SUN1 TBC1D1 SCN2A RNF114 KIF9 MBNL2 SGIP1 TPD52 STXBP5L CLIP1 TRIM24 IQSEC1 MAPK14 MAP4K4 EML4 NRCAM TSC2 CA12 UNC5D TPK1 ARHGEF6 NAV3 DLG3 CADM2 ABLIM3 CAMTA1 PLAG1 PLOD2 MAPT CORO6 CLTA ZNF532 PPP3CB EEA1 RALGAPA1 PTK2 HPN ANKRD10 TJP1 WNK1 MAGI1 PRPF18 TLE4 FBXW11 PPP6R3 ADGRL3 NCOR1 ATP2B2 SORBS1 PRUNE2 SLC25A3 KIFAP3 RNF167 WASF3 DBN1 DIAPH2 DAB2 CACNA1G STMN4 SPAG9 UGGT1 COL13A1 ZNF384 CLDND1 CADPS2 CADM1 OSBPL3 ELAVL2 UBTF PLCH1 ZBTB20 XIAP ARHGAP26 EWSR1 SLIT2 PCID2 ACTN1 UBR4 KTN1 SYNE2 KCNIP1 ROCK2 MAP3K7 FBXO8 HNRNPA1 RHBDF1 NFASC DCUN1D4 SARNP CASP2 ITGA7 RFX3 IP6K2 PPIP5K2 GRIP1 CD47 TPP2 CSNK1G3 ZHX1 NTNG1 NCAM1 NFATC3 SYTL2 RAPGEF1 SNAP25 EIF4A2 SLC9A7 ERG KCNH7 INSR NDEL1 ABI2 FNBP1L CLASP1 WHRN KIF16B APOBEC3H NUP98 GOLIM4 AFTPH PCBP2 SLC22A23 GFPT1 RNF130 NEK1 NUMB SNRK OCIAD1 TCF4 PLEKHA6 LIMCH1 MCRS1 TEAD1 ABLIM1 NADK2 EP400 DOCK11 NRBP1 TBC1D4 SIPA1L2 PI16 NFIB CASK MGRN1 PTPRZ1 BCAS3 FYN SNX14 FKBP14 SH3PXD2A FLNB FMNL2 INIP
Column: NIHMS1534152-supplement-7.xlsx-Gene_list-RBFOX1_target
Caption: selected genes from category 1, 2, and 3 corresponding to gene scoring criteria (https://gene.sfari.org/autdb/GS_Home.do); **Supplementary Table 6**

Genes (1085): CC2D1B NDUFA13 B3GALT5 COX7C ZDHHC9 SVIP TMEM117 RAC1 PIK3C3 UFM1 ARRDC2 TMEM120B BFSP2 LDAH SMTNL2 NPC1 SLC4A2 LIMS2 MTCH1 PTPN11 SNX15 ABL1 FAAH THOC3 LHPP KBTBD3 GSN RNF5 TMEM128 PLP1 PARVB CCDC74B H1-0 COQ10A COASY SOX8 JAM3 P2RX4 OMP PHGDH USP39 URM1 NACAD RNF13 NDUFA3 EPB41L3 LLGL1 KLF13 KLHL35 MAP6D1 GPN2 HDAC11 MYO18A COMMD3 RASAL1 TMOD1 FTH1 GIT1 NKD1 ZBTB7B SLCO3A1 RPH3A SIK3 VPS29 GCLM RETREG1 SYNJ2 OTUD7B YIF1A SLC24A2 NUDT16 SLC34A3 ACACA TMEM33 PTPRD ELL2 PCBP4 PHOSPHO1 ST6GALNAC3 EDIL3 PABIR2 REXO2 KLHL4 PGAP2 PAQR8 RNLS LZTR1 POLR3E NDE1 BACE2 PPP2R5B GJC3 GPD1 ATXN7L3B CDK18 TNFAIP6 BET1 FASN TRIM3 ERG28 COX6C CELA1 NIPA1 RAPGEF4 MGAT3 ABHD5 PSAT1 FGFR2 LSS COX17 USP54 TOMM22 COQ2 SERINC5 WIPI2 SEPTIN8 SLC6A8 LRRC1 H2BC12 CMTM5 ANKUB1 ELOVL1 AIG1 CILK1 DPM2 TSPAN2 SPTLC1 TMEM9B DYNLL2 BTBD16 GSTO2 CARNS1 S100B GPX4 CDC42SE2 FBXO2 SCAP S100A6 DNAAF5 POGK LPAR1 FDX2 SEZ6L2 TMEM278 GALNT6 FAIM2 UBE2D1 SLC25A23 H2AJ DDC TRAPPC4 LRRC28 CTBP1 COPS9 SPSB1 PEX7 TMEM229B SLC25A35 PLIN3 NF2 EFNB3 LSM3 ANLN PTGDS SCRN1 ANAPC11 RAB2B TTYH2 FECH ACYP1 TSC22D4 NFE2L3 ADO PIP4P1 MRPL53 PNO1 GNA12 RNASEK STXBP3 PNKD ST3GAL4 PPP2R2C BCAP31 ARL2 DDRGK1 PHLDB1 MBP MCAM TMCC2 SQLE GUK1 SLC33A2 GNG11 STK39 PIK3C2B HIPK2 FITM2 NDUFB9 KIF5A TM2D2 PPP1R14A CEP72 FN3K HCN2 CHN2 MVD TOP1MT PCDH9 MOG HIP1R PRKCQ STARD3 ECHS1 UBAC1 SYNPO PEX19 AACS DOCK10 CACNG7 KLHL2 UCKL1 CUEDC1 PHLDA3 SLC20A2 NOD1 MRFAP1 TMEM123 SRP14 FDFT1 ALDH3B1 GNG7 TMEM268 C6orf89 GNPAT EFHD1 SLC6A9 RNF181 PDLIM2 RTKN2 CORO2B NDUFB4 METRN SCAMP4 TM7SF2 SYPL1 SRCIN1 NDUFS2 BCL2L1 WDR55 HS3ST1 LDB3 MAPK8IP1 BCAS1 HMOX2 STARD3NL OCEL1 NPB ICMT ITGB3 EIF2B1 TXNL4B POMGNT1 PIGZ CYP51A1 FADS6 C10orf90 DENND5A RBM11 FRMD5 GGCT CLMN ZFTRAF1 ANKRD40 BARX2 HHIP PLS1 EAF2 ZNF706 PMM1 SLC25A29 FDPS PADI2 WSCD1 TSHB PLLP SEMA4D PGS1 TESK2 RIMKLA ERP27 DUSP7 CCDC89 PLAAT3 KAZN FAM151B LDLR ATP6V1E1 CNTN2 ST7L ANKRD39 ANKRD13A AURKAIP1 PLEKHH1 CYP27A1 ZDHHC12 FRAT1 CCNDBP1 ARHGEF19 GINS4 BABAM2 RHOA PTP4A1 CYB5D2 FNTA FPGT KCTD2 DOCK5 PMVK AHSA1 NDUFS7 SPNS2 RNF7 VAPB JOSD2 PDRG1 GCAT RND2 CYB561D2 TTLL5 HAPLN2 ACSS2 GEMIN4 PAQR4 GAS7 THRSP TF ADAMTS4 KCTD21 KLK6 DIS3L2 SCHIP1 INTS7 CORO7 GAL3ST1 DUSP19 MSMO1 OPALIN IFT20 NRBP2 RASL12 INSM1 CDH19 FEZ1 RHPN2 SLC71A1 SLC35A5 ARHGEF2 POU3F1 C1orf122 GNPTAB MRPS33 GPR62 ENOPH1 LITAF RCOR2 CISD1 KIAA0319L SCRIB FANCF SLC5A11 ACTR1A SMAD7 FGD3 ADAP1 GSTZ1 HAGH DYNLRB1 CCNYL1 CDK5 SSNA1 MGST3 SLC29A3 COQ9 SURF1 PAPSS1 SHISA8 LRRN1 BCAS3 LDAF1 GSTM3 CTPS1 ABHD4 KCTD11 USP20 TMEM63A MRPL34 WBP1 DCTN2 PDE8A DCP1B TKT SH3BP5L GJB1 TMEM50B LRRIQ3 FBXL5 PARL FBXW8 RAB1B EMILIN2 ANKH EEIG1 HACL2 FIS1 UBE2L3 TMEM205 GNPTG SYT11 IL23A BRMS1 EHHADH TSPAN15 ACO2 LDLRAP1 GPRC5B ZNF48 ASRGL1 DDIT4 TXNDC17 SLC27A4 MRPS26 CHURC1 GDE1 NKX6-2 RBKS NKAIN1 KIF6 C19orf53 ILRUN ADAM19 TRIM36 SFTPC CLDN14 MRPL10 H1-3 TPPP MCOLN1 RNF141 BORCS5 ACLY XRCC3 PACS2 SS18L2 GPR15 BMF NPSR1 TAF13 HACD1 MCEE ACAT2 SLC12A2 HADH HERPUD2 PLPP2 MARCHF8 NUDT4 LAP3 HDAC5 ENDOD1 TMCC3 TGFA DIP2A MON2 PLXNB3 ANGPTL6 COMMD9 EHD1 TTC39C KCNK5 NATD1 BCAT1 TMEM203 HIBADH TM7SF3 FBXO27 PCYT2 TMEM98 DNAJB2 SMURF1 ZCCHC17 RUSC2 FABP5 FOXJ1 SPMAP1 RAB4B RTKN CCDC28B PTPDC1 GSTM2 DAPK2 CDC42EP1 CD81 NHERF2 TYRO3 SLC35A2 NINJ2 LARP6 EIPR1 RWDD2B REEP5 MVK CLDN11 ANKRD13B MTF1 HDHD2 SH3GLB2 TMBIM1 GATAD1 WNT3 TCTA TSPAN9 CNMD SSPN CARD19 EN2 ANKS1B AFAP1L1 ENPP2 NRN1L LGI3 ALOX5 TBCD NALF2 POGLUT1 TMEM161A H4C1 MORN1 UGT8 CRTAC1 STMN1 ST18 GAMT RGS3 MSANTD3-TMEFF1 ABCA2 ADD1 ALG14 PPFIA3 CCDC92 SOX10 RFFL STX6 RTL5 TPPP3 DCTN5 VMP1 TALDO1 ERBB3 CARHSP1 INSC LYRM7 CIAO2B ATAT1 LMF1 IRAK3 SERPIND1 SLC16A3 FAM178B IPO13 MACROD1 ELAVL3 PRDX1 RAB21 CHST8 CERCAM C18orf32 PLK3 APP TPRG1L NR2C2AP PLEKHA1 SLC25A38 SPART DOK7 HEATR3 EML1 RIMS1 CCNG1 ABHD14A SLC48A1 MAG PPP1R9B UBL3 ETNK2 ALDOA GRAMD2B SCCPDH ABCD4 KCNA6 BACE1 DPY19L1 KATNAL1 GRB14 PHYHIPL GNAI1 PCSK6 SLC44A1 SCD TBC1D14 STARD10 HABP4 CDKN1C VPS37C ARHGAP23 OSBPL7 EIF4H PIGC TMEM14A DIRAS1 EPS15 TMEM208 BIRC2 CLMB KIF13B IL1RAP KNDC1 EAPP NUDT13 STN1 GJB4 CA2 SAP30BP MRPS12 C19orf25 ADRA1D ECH1 NIPAL4 DNAJC24 INF2 GJC2 MARCHF2 CSRP1 CHFR PHC1 SLC45A3 GSS FAM234A ACOT6 KCNK13 WDR83 BAG1 TMEM182 FRMD8 FAM174A TXNDC16 LCTL LDHD SNX33 ITPK1 MAN1A1 APLP1 DCTN3 RNPEPL1 ZNF664 SBDS WDR91 DUSP3 NARF PLEKHB1 TRAPPC6A ATP8A1 DUSP15 PGP NUDT8 RHOU YPEL2 FKBP8 RNF220 FOXRED1 TUBD1 TIMM8B DGAT2 BRSK1 NTHL1 ENTPD5 MRPL43 MYO1D KIF19 PROX1 IFT25 SORT1 YIPF3 NMRAL1 WRAP53 PSPH TLE5 JAKMIP3 TNNI1 SLPI ANKRD46 PRKCZ PRR18 SNAPIN RXYLT1 PPP1R16A EI24 AUH GRHPR TDO2 GTF2B ACSL1 CFAP68 ZER1 ASPA OMG SYMPK TMEM41B KCNA1 PACSIN3 GPR61 P4HTM CYTH2 PDK3 EVI5L PLEKHG3 SACK1D STXBP6 SH3BGRL3 NRTN IMP3 MACIR TMEM141 RFTN1 OSBPL1A KCNU1 ASB1 CDC42EP2 ANAPC16 PIGY MOBP MLF2 ARLN ABCB10 GLTP PTGES2 SORBS3 RUBCN TLCD3A GPR137 BRDT MRPS18C FNTB USF1 AGPAT4 APOD DACT3 PKP4 DUSP28 FSTL3 NPC2 CTSK GABARAP ADAMTSL4 ITGB4 ANO10 TBC1D10B AKTIP SPCS1 BPNT1 ANO4 DYNC1LI2 ARHGDIA PIGQ GNG8 KMT5A TOMM6 VMA12 GOLGA7 MAST3 ATG4C FAABTP STAMBP LMTK1 FAM53B NDUFAF2 JPH1 SHTN1 PDK2 FNBP1 NDUFA8 CYB5A FAM131B SGK2 PLA2G6 TTLL7 PPP1R16B RALGDS ADCY5 KCTD3 PARM1 RABIF CNP DHCR7 SBF1 HINT3 FA2H DENND11 SHROOM3 PPDPF TMEM192 DHRS7B DNM2 STX2 LAMP1 RAD23A ENPP4 BNIP3 TPD52 SNX30 CCDC13 PEA15 PIP4K2A ELOVL7 CDR2L AMPH EML2 TMBIM4 DNAAF9 MEF2B BCL2L2 SLC25A10 FCHO1 MCRIP1 ZNF365 TMEM170A BIN1 OLIG1 SECISBP2L PRRG1 PRAF2 TP53INP2 DAAM2 CHCHD7 EPHB1 GPR37 MED30 SLAIN1 THTPA NAXE TMEM62 ZC3H7B CUTA CYTH1 S1PR5 CDC34 MTA3 ARPC1A RAP2A JAGN1 COX4I1 RRP36 MICALL1 MTMR2 ADSS1 FBXO36 NRSN1 CAPN5 UNC50 TPRN NUDT16L1 ABCB8 ZNF524 NSDHL UNC5B ORMDL2 MAP4K4 ARSG SNF8 KIAA0930 APBB1 NDUFA7 GNG13 NUDT18 ZDHHC14 PSMB1 H1-4 RNF122 ME1 MRPL20 DLG1 CA14 AK3 PRICKLE1 CHMP5 TNFRSF13C SYTL2 SLC25A1 SLC35A4 NECTIN1 PLD6 HR EBP GLOD4 RHOG WBP2 SNRNP25 FOXN3 CRIPT MED21 CPM SEC14L5 PLA2G4A NUDT7 TECR PAK1 CADM4 PEX5L RAP1GDS1 NDUFV3 KCTD13 MPST UROS GAB1 COMMD4 ABLIM2 TMEM81 DUSP10 STMN4 NSMCE3 PDE6D SH3TC2 SIRT2 SELENOW DCTN1 FAH COL11A2 TPST1 POP4 GET4 MARCKSL1 MAL KAT2B CD59 CHMP2A RNF135 SV2A PRR5L FRS3 ABHD14A-ACY1 NOL3 SLC39A3 TMEM125 PHLPP1 TLE6 TEX264 SCRG1 CLIP3 BBLN IFT46 RIDA TRAPPC2L MINDY1 VAMP3 REEP3 MPP2 COMMD6 C8orf82 CPOX ADI1 TTC1 FAN1 ERMN CFL2 CHMP4B TMEM163 DLK2 DBNDD2 PRRT1 TJAP1 SFT2D3 TGM4 ATP9A SRD5A3 WIPI1 ISCA2 C21orf91 PDXDC1 TMEM63B MAPK3 RTL8B NKAIN2 COG4 ACOT13 ROM1 ENPP6 TRAK2 CRYAB CLEC11A CWC15 IFT22 KLC1 GIPC1 TRUB2 FAAP24 SH3GL3 OSBP2 PHACTR3 PYCR2 RAB4A TRADD DEPDC1B PHC2 RAB31 TMEM97 GNB2 MYH14 MAD1L1 HHATL ZFPM1 RNF130 HLA-DQB2 TRIM13 BOLA3 WDTC1 RAP1A NDRG1 RASSF8 IGSF8 SLC22A23 MID1IP1 TMEFF2 CD82 USP30 DDR1 PGK1 ARHGEF10 H3C14 P3H4 BCAR1 PRIMA1 ZNF239 TSPAN17 NFASC TMEM151A WNK1 GYG1 BPGM CLIC4 THBS3 ACOT7 QDPR TIMM17A SEPTIN4 SP7 THRA NUDT3 SPOCK3 YWHAQ DCPS NKIRAS2 ADAMTS2 ARPC1B RCAN2 MRPL14 TMEM60 RAB33A RBL2 ZNF536 NUBP2 KIFBP DHCR24 RRAS2 SRI FAM168A DCAF4 INPPL1 SHISA4 SRD5A1 CTNNA3 SLC68A1 RABAC1 FARP2 DIXDC1 CCDC91 CDR2
Column: NIHMS1534152-supplement-7.xlsx-Gene_list-oligodendrocyte
Caption: selected genes from category 1, 2, and 3 corresponding to gene scoring criteria (https://gene.sfari.org/autdb/GS_Home.do); **Supplementary Table 6**

Genes (1806): IHO1 DEF6 RNH1 INPP5D LPXN NHP2 HTRA2 OPA3 MEIS3 PYGL SELPLG ZFAND2B FIZ1 EPHX1 RAC2 ENG GMPR2 MPEG1 RNF41 SLC2A9 LMO2 RIPK3 DERL2 LAP3 ITPKB RILPL2 GBGT1 HYAL3 GNAI2 GAA COL6A3 ATMIN CSF1R ARFGAP3 PPM1G ZBTB17 ST3GAL6 ERN1 ZNF710 BRI3 LGI4 SMIM10 HSPA8 DDX39B STK24 DCTN5 OTULINL NECTIN4 ITPRIPL1 RANBP3 CPSF3 HK3 CDC34 PACS1 MTA2 ZNF592 IFNGR1 TRAF5 CTTNBP2NL ARSB RHOH LRCH4 NUPR1 CMKLR1 SPI1 TPP1 PACC1 TBC1D22A ZNF385A NIP7 APOE TRAFD1 TUBA4A UBA7 TAPBP ZNF18 FASTKD4 LST1 PLEKHB2 STK40 EHD1 S1PR4 PTP4A3 ERP29 NRM IRF9 PPM1F CXCL16 UBE2G2 DRAM1 CD53 OAF CRTC2 ABCF2 APOC1 MYBBP1A TAGAP PSME1 CREG1 PITPNM1 PLXDC1 KDM2B CSF2RB KLHL21 KSR1 ESPL1 NCBP3 FAM53B CASTOR1 AVEN POLM TBC1D1 PROS1 NFATC2 CCR7 SLC7A8 MLXIPL RPS26 NECAP2 CIART IDH2 SLC8B1 ORAI2 SCPEP1 CTSZ HS6ST1 BASP1 PNPLA2 KLRD1 HMOX1 CMTM7 ZNF697 SBNO2 ICOSLG PSMD8 TXNRD1 DNAH2 TIMP2 RNASEK RUBCNL DTX4 ST3GAL5 TRMO TPCN1 TBC1D16 ALDH16A1 RRP7A STARD3 SCAMP4 TGM2 ZNF496 ISCU GP9 TEKTIP1 ARF1 CFP FYB1 ITGA5 NRP2 PHF23 ITGAE PLEKHO2 GAS6 TMEM176A KLF16 SERINC3 LAMP1 KHNYN PPCDC NPC2 RGL3 NFATC1 SUMO3 ZFP36 MTX1 LDLRAP1 EMD ADGRG1 RAB5C CASP9 CHAD PLSCR3 MMP2 ITM2B C9orf78 CCDC9 AMDHD2 IRAK4 SGPL1 NLRP3 SKI DPP7 RASGEF1B ZYX LRCH1 RPL28 SUSD3 FAS ATP6V0A2 GOT1 CDCA4 PDE3B ATF3 CRY1 MKNK1 SLCO2B1 SMAD3 BAG1 PHYHD1 LCK PUS1 DNAJB13 LCP2 TMEM40 ATP6V0B VDAC2 MCFD2 GPR157 MAVS CASP8 C19orf47 SLC9A9 WBP2 MICAL1 ATP6V0C TMEM119 PWWP2B TRAPPC6A S100A8 SUN2 ARHGAP25 VSIR WDFY2 INPP5K GUSB PSMB8 POC1B-GALNT4 FMNL3 TPM3 TGFBR1 DAP DENND2B SLC41A3 CD83 PYROXD2 PLD4 PER1 TRIP10 SLC66A1 CDK9 RPL37A MGAT1 PNPO SAT1 SPHK2 ST6GAL1 KLK8 RPS6 LRRC8A CYB561D1 LIPE PIK3R5 SNX18 ADRB2 GMIP GPR84 PLCG2 ITGA9 TRAF2 DUSP6 ENPP1 ATP6V0E1 GABARAP IL16 FLOT1 SH2D3C SH3GL1 ANG CASC3 PDLIM4 BATF3 YKT6 NFKB2 PELO PARP16 SEPHS2 DNMT3B MAP2K3 CD274 LAPTM5 CH25H PDGFA SLC12A9 NPLOC4 TSPAN33 RPL8 ASAH1 CSAD TOMM6 HMCES GIT2 RNF185 TMEM273 FKBP7 SLC35B2 RELA TRPC4AP SF3B4 NOP2 DAZAP2 MYH9 DDX54 ARHGAP4 CRYL1 DGKZ DAGLB PPARD MATK TAL1 COPZ1 ILK GRWD1 ST14 P2RX4 TMCO4 DDX39A EPOP SF1 RHOA SDF2L1 SIDT2 ACP6 ACSL5 APOBEC2 SLC15A3 TBC1D9 COMMD7 ZC3HC1 TNF SELENOP GIMAP1 UAP1L1 NACC1 HMGXB3 ABCC3 ARHGDIB RELB RPUSD4 ETHE1 GM2A RCSD1 DEDD2 SOAT1 ARL11 HKDC1 MSH5 ELMO2 ACOX3 NAAA NR2F6 BET1L SGTA ZNF513 MAN1C1 DENND2C HSD17B11 SRM STXBP2 KCNK13 PRMT2IP MAPK14 ISG15 YPEL3 AFMID ITPKC TBC1D20 WIPF2 MYO18B BIN1 SLC37A2 PRDM11 DAPP1 CD68 B4GALT3 ZBTB22 SMAP2 SLC25A25 TMEM11 TMEM204 PARP9 C1QBP HTATIP2 MAML1 PCTP IKZF1 DISC1 ARPC3 LEPROT AMZ1 CCDC93 LAT CCRL2 NDST2 MRPL24 GPSM3 MRPS2 NPL EMILIN1 LAT2 BTBD19 CIC PKN1 RPL32 SLC1A5 MPI ANKRD13A CLEC4A FZD7 JUP ICAM1 C16orf54 LRRC58 ITGAL EYA4 C1orf174 CBFA2T3 ATP6V1B2 MAP3K11 TAPBPL TMEM140 CDS1 TMEM53 MAN2B2 SDF4 NAA40 SLC61A1 C1orf198 BUD23 PIGU PLCD1 CX3CR1 TOR1AIP1 RCBTB2 SPHK1 SKAP2 BID RGL2 CHPF2 TRPM4 EPHA2 APRT BCAP31 HSD3B7 GALNT12 RNPEP CCR6 PDZK1IP1 HSD17B1 TLE3 MRPL16 RPS3 TNFAIP2 EEPD1 PLCL2 SART1 RAB24 TRMT61A EIF4H STAT3 LACTB2 NCKAP1L DHX8 PLAC8 GIMAP5 TSPAN4 MAN1A1 SAMHD1 BLVRB C1QA BCAT2 STK10 AS3MT GGT5 PML SLC49A4 GALM TRPV4 FURIN GSE1 APBB1IP HHAT AUP1 PFN1 ANKS1A MAN1B1 TMEM219 NUDCD3 LPCAT3 ANXA4 PIK3CG HEXA GGA2 PLEKHM1 RAB20 TMCC3 DENND4B NFKBIZ TMEM176B SLC38A7 JDP2 ARHGAP30 CAPN1 ADGRE1 HVCN1 TAP1 TYROBP P2RX1 SHKBP1 PLEKHM2 STIM1 USP35 KCND1 NATD1 PGCKA1 BTG2 PNP CCNI STAT6 LRRK1 GCH1 GGA3 SCARB2 TNFRSF21 POLDIP3 GRPEL2 LRRC25 TMEM106C PIGV TRAPPC10 CLCN7 CTSF MAFK DNAJB12 UBE2Q1 MAST3 PSEN1 TNFRSF17 SDC4 AAGAB TPST2 TMEM37 DTX3L FIBP PTPN23 EFHD2 OGFRL1 NPNT CTDNEP1 IAH1 ARL5C VASN TBC1D10A CTSS KCNK6 NIBAN2 C6orf132 PBXIP1 LDHB LYL1 SHMT1 TMSB4Y PPOX C20orf144 SH2B3 AP1G2 LTBR RPN2 MBOAT7 C1orf35 SLC46A3 GRAP WDR83OS ARRDC1 TGIF2 TUFT1 SLC16A3 ABCC1 UBC ARHGAP45 JUNB GNPDA1 TRPV2 PLEKHO1 TGFBR2 MMS19 TREX1 SMAGP GADD45G RHOG HMGA1 EMP3 SEMA4D HK2 RPS8 SEC14L1 PLXNA4 SPCS2 B9D2 AIF1 HSD17B8 FAM43A TBC1D2B OTUD1 PSME3 PHLDB3 SGCE SERTAD1 CKM RRAD CTPS2 UBE2Z ACADS NHERF1 ALOX5 SIN3B EIF3F MXRA8 TRAPPC14 RUSF1 IRGM MARCKSL1 CD81 ZC3H12A NUMB OSM MPP1 NDUFS8 CALR NADK LY86 RPIA NUP214 XYLB IL11RA HSF2BP ENTPD1 THAP7 ARRB1 GMEB2 TBXAS1 NCF2 RASAL3 OGFR BABAM2 SDCBP ALKBH5 CD276 PIM1 PLXDC2 TEP1 SDK1 UBTD1 ANXA3 SQSTM1 EMILIN2 MYLIP ZBTB7A GRN IL40 S1PR2 PSD4 ARHGAP39 AFP CPSF4 QTRT1 UCP2 LIMK1 ASB6 NOTCH4 PLEK ACP2 MAX RAB8A TSSK6 SLC25A37 RGS1 CSF3R SLC39A1 SLA CCL8 POLR1G EGLN2 JMJD6 HYOU1 CLN6 FAM174C TOP3A EHD4 DDX31 GET3 NOD1 BLTP3A MMP9 RGL1 ILRUN HAX1 RAPGEF1 NLRP1 SOCS3 NUAK2 ZNF395 EHBP1L1 TMEM106A GATAD2A FCGRT PDXK FEZ2 C1QC CAPG TMEM41A ANO10 ATP2A3 NFKBIL1 TMEM179B PKIG ARF6 PERP SLC39A4 CYP4V2 METRNL ID2 VPS18 PIAS4 SNX17 GPS2 D2HGDH FAM167B MLEC MIER2 MAP3K8 ZNF394 GNA13 PIP4K2C LIPH NHEJ1 GSTO1 CD82 TMED9 NUP188 SRSF9 TICAM1 P3H2 ZFPM1 ZSWIM4 UBE2L6 ANKRD33B COL27A1 IRF8 SLC46A1 OTULIN TUBA1C SH2B2 VAV2 FTH1 GATM GTPBP1 ATP6V0D1 CA13 WDR91 CYFIP1 RNF31 NNT AGTRAP NEK6 RALY CLN5 CRYBB1 SRRD TMEM192 HLA-DOB ZC3H10 SNX8 DTNBP1 NSUN4 WWP2 RNF130 SERPINF1 CRLF3 ZBTB46 DNM2 SPATA13 C2 RNASET2 ST6GALNAC4 RUMY3 HNRNPUL1 SERHL2 CLN3 BIN3 IFI35 AKR1B10 REXO4 ATG16L2 SH3BP2 TNFAIP3 SYNGR2 SAMSN1 CSRNP1 FHOD1 DUSP3 E2F2 OSGIN1 ABL1 CRADD S100A10 NBEAL2 LASP1 SLC38A12 CD63 RAB43 RAB39A BATF GNA15 ARAP3 PRRC2A CAMTA2 RAB11FIP5 MAEA MDFI ST3GAL2 FCGR2A NOD2 UBN1 CD164 ADRB1 RPS4X MPIG6B ALOX5AP ATP1A1 UMPS SPARC UTP4 ARHGAP27 CLTA EXT2 MUL1 ASAP3 CCT3 PSTPIP1 GPN2 CORO1B MFSD11 GOSR2 OLFML2B TBC1D25 LRRC3 ACER3 IL21R ORAI1 TMEM97 YWHAH ACVRL1 FUCA1 ITPRIP ELL SMU1 LAYN SLC25A33 SEC31A IDH3G CTSH RALB MERTK MCM3 CAMK1 CAMP CDK6 EDN1 TAF10 PLVAP SFT2D1 SORD CIB1 GLMP GNL1 PPP1R15A GRK2 RASGRP4 SLC45A4 ATP6V1F NAPSA TMEM268 B4GALNT1 B4GALT5 SNX29 PARP12 CDKN1A HSF1 TLN2 HCLS1 HIVEP3 RHOF SEC13 STRADA DDX47 CORO1A ZNF653 HEATR1 STAB1 NRROS CRACR2B NANS PHF13 ATP8A2 WDFY4 RPS9 DQX1 NEURL1 RNASE4 RUNX1 MYD88 LFNG MSRB2 RPS27A TUBB6 ELF4 CHST12 NBL1 SNX9 PARVG PRRC1 PARP10 DGLUCY CLIC1 TMED7-TICAM2 CLPTM1L PLA2G15 FAM110A TK2 FHL3 TMEM44 HLX HSDL1 CDK2AP1 LGALS3BP BTK TM6SF1 GRINA RPS13 TRIB1 MYO9B POLA2 ARAP1 ADAMTS16 MS4A6A IRF4 EDEM2 ESPN ITGB5 CHST7 SMARCD2 CDT1 GLB1 IER2 MRTO4 TLR6 RBM38 TACC1 STX11 SGK1 ROGDI TRIM27 CEBPB PIP4K2A SLC5A10 NAGPA TMEM50A RRP8 XBP1 TTC28 SLC29A3 BIK KAT5 WASF2 PPRC1 CRYBA4 P2RY2 HPS1 ITGAM TNIP1 CD300A ARMC5 MANF PPP1R13B PNPLA7 SLC11A2 SLC29A1 P2RY6 ZNF516 DUSP2 TRPM2 ANAPC7 DHRS3 MKNK2 LIPA RHBDF2 RAE1 SNRPB KLHDC8B SHARPIN TMBIM6 GPR15LG SFT2D2 TSPAN14 GMPR HHEX SART3 MBD6 SLC25A19 SIPA1L2 STAMBPL1 MAD2L1BP DAXX CCND3 MGAT5 CSTB COL15A1 VASP MYL12B RPL30 TOR1A HPS3 LPIN2 SH3TC1 MTMR3 DNASE2 FOXJ2 CMAS PKDCC FKBP5 TMT1A ZFYVE21 RPS6KA1 NFE2L2 GRAMD1A TBL2 TMEM150B HEXB RCC2 NTPCR TLCD2 RNF166 TRIM14 IGFBP4 NAT9 VPS37C NCKAP5L PTTG1IP ALDH2 ZMYND15 TMEM109 TREM2 N4BP2L1 MLLT6 CCL4L1 MRC2 RPS19BP1 SH3BGRL3 ATOX1 VAMP5 CDC42SE1 PLD1 TAGLN2 B2M OST4 GDF15 SAG ISYNA1 FRRS1 TMEM63A MYO1C TPBGL PLEKHA2 P2RY12 HFE DDX41 TOR3A P4HA1 SNX20 RCAN1 SOCS1 PXN FMO5 GSDMD CD180 H1-3 ARHGEF40 SLC44A2 MFNG PLEKHA4 USE1 ENO1 GPX1 XTBD1 ATG2A SRF TXNIP PIK3R6 SLC25A10 SHISA5 NTAQ1 TCOF1 BHLHE41 IDUA TBC1D5 GUCA1A LRPAP1 PHF1 PFKFB3 ZNF335 PPM1H GAB2 RINL ATG7 LRBA TNFRSF12A EIF3B DUSP12 LEFTY1 TOB2 PIP5K1C BCOR BCAS3 VKORC1 ARHGAP17 MYO1F MGAT4A SWAP70 PRMT1 CCDC88B DENND1C XIRP1 TMEM184B NOP53 CD74 GPR153 SLC38A10 FBLIM1 SLC3A2 TRAF3IP3 ZDHHC18 ELK3 PPIL2 PLAU TFIP11 MAN2A2 B3GNT2 TMC6 GOLM1 TBCC RACK1 TLN1 SEMA4B WNT11 HEATR5A NUMA1 URGCP WDR1 NFKBID GIMAP6 HSPA1B CMTM8 LCP1 OTUD5 COMT RNASE10 ACTR1B HEBP1 COPZ2 HPS6 IL4R ATP13A2 DLST SCN1B SLC9A1 CCL23 MRPL54 ZNFX1 RRP1B IL4I1 CERK ARHGAP9 FGL2 ORMDL2 RPS6KC1 GPR34 OAZ1 THAP3 PAG1 KLC4 SLC49A3 HMOX2 LIMD2 RIN3 STARD8 ELMO1 ALB SLC39A7 RIPK2 FKBP2 PMM2 UBL4A RNF114 ZNF703 TNFRSF1B PTK2B LGMN CLN8 RBM15 STX5 PFKFB4 TEC ANKS6 GNGT2 ALDH3B1 PSMB9 RPS20 ACCS RAPGEF5 MAFB IL6R PBX2 UPF1 TGFBI C19orf53 VAMP8 JUND TYK2 TP53I13 UVRAG CTNNBL1 ABCG1 ITGB2 NCF4 PCBP1 MCOLN2 KLHDC4 LPCAT1 SULT2B1 QRFP BIRC3 VRK2 AKNA PRKAB1 P2RY13 ACTB FMNL1 TPT1 PSMA8 THOC6 MEF2D SRGN DMRTB1 ST3GAL3 BCL2L1 EEF1A1 TMC8 CNR2 ASL PRELID1 NUAK1 VAV1 RPS11 ITGB3 ALKBH3 GPRC5C SUSD6 JUN ZNF691 OXA1L CRIP1 RASSF4 HMGCL ZFAND3 BLNK TSPO ABHD14A-ACY1 SPSB1 OMA1 PLXNB2 AKR1B1 BCL2L11 RBBP4 RASSF3 PLAUR NECTIN2 GAL3ST4 TOLLIP CCDC102A G3BP1 EPOR E2F4 ARMC3 ABHD12 CHRAC1 CEBPA MAFF CREB3L2 CTDSP1 DUSP4 TRIM47 SLC16A6 RGS19 ARVCF IRF5 SLC25A5 PLPP1 USP2 PIK3CD RASSF5 RAB35 TPCN2 SLC17A9 BCL3 CORO2A GNS CCDC86 DLGAP4 TMCO6 B4GALT1 SMYD5 ALAS1 PCBD2 IFNGR2 HPS4 DERL1 MOCOS CAMK2A MAP3K3 HERPUD1 GBA1 TWF2 ELOVL1 LY6K ROBO3 ANGPTL7 LDB1 S100A9 ABCB4 NDEL1 GPR183 CRAT FAM53A IRF2 SSH2 IMP4 ARPC4 JPT1 DOCK8 PRCP RPTOR PMP22 ASGR2 MGMT C1QB SYNGR1 RPL7 RGS14 TXNL4A G6PD CTU1 SLC15A4 RAB32 LRRC59 FOXK1 PIK3AP1 COTL1 CNNM4 FERMT3 GPR146 PIM3 MOGS SP110 ADAM15 NEURL2 IRAG2 SIPA1 OTUD3 SELENON CYBA JADE2 OLFML3 AARS1 FAM114A2 SLC2A5 CMTM6 LAIR1 UBAP1 DOCK2 TLR5 THADA IL3RA HSPB3 PLCXD1 RELT PPP5C NFKBIB IFT140 IFI27 CTSC RHOB ARPC1B ABCA9 ARID3A AKT1 TGFB1 RASD2 CD37 CTSD ASCC2 ARL6IP5 LY6E CAP1 NFYA BCL7B ARHGEF1 RPS19 PTPN18 SMURF1 PELI2 CXCR3 CABLES1 GNA12 SCAMP2 C5AR1 POLD4 STAT5A FSCN1 APOBEC3H POC1B STAT5B TIFA SRP68 CARD9 TNS4 P2RX7 CTSA TRIM8 ARHGDIA MED11 ZFP64 RFTN1 C19orf38 MSN BTBD9 LITAF SLC16A10 VEGFB SLC11A1 IL13RA1 TENT5C RXRA SLC36A1 MAF ZDHHC5 MED8 STARD5 CTSB TRIM26 HRH2 SLC40A1 SLC10A3 CARD19 ABI3 RETREG1 SDHB RFFL MACROH2A1 PLIN2 STING1 IL17RA PPP1R12C POLR1C CNOT8 TAF5L RASGRP3 SEMA3F TPRA1 LETMD1 NEU1 TP53 FUCA2 BRF2 SPG21 PON3 SRGAP2 PTAFR IFI30 SHC1 ECSCR SPSB2 PPP1R10 MANBA PPM1M ARHGEF2 EVL CAPZB CSNK1D TGFBRAP1 FGD3 PPP1R3B MRTFA FLI1 GPATCH3 PTGER1 CBX7 PMEPA1 ACP5 SLC9A8 NUP62 TMEM86A MYO7A ARID5A GATD1 GNG10 GALK2 PTPN6 CTDP1 RPS24 PES1 GTF2H4 PAQR7 MYO1E CKLF SH3BP1 HCAR3 CXCL3 SUMF1 NFAM1 SLAMF8 OSTF1 LTAP1 NCF1 RPS5 PPP4C GADD45B RAB17 PLCB3 IRF1 PECR TESK1 CXXC5 ZC3H3 GEM BCL2L12 TMEM35B DOK1 PLCB2 QSOX1 MAPKAPK2 CYP27A1 LTF ALKBH6 ITPR3 POU2F2 REEP4 NMT1 GMFG VARS1 SLC43A2 FBL BBS9 CCL17 CD79B PTPN1 ZC3H4 FBRSL1 PPAN-P2RY11 SLC43A1 CAPNS1 SALL1 PLD3 SORT1 FOXP4 IL1R2 STX6 HBEGF TRIM65 SELENBP1 IL36R ISOC2 PLOD1 DNAJC16 POP7 SASH3 JAK3 CMTM3 EDC3 PANK4 MOV10 EIF4EBP1 LDHA NAPA WTIP OGG1 ANXA11 SRD5A3 OPHN1 TMBIM4 PREX1 IRF2BP2 SERPINE1 RPLP2 ZC3HAV1 ZNF384 NFIC SCYL1 RAB3IL1 KLHL6 NR1H2 TOR1B NFKBIA DOK3 RAB27A CHST14 PTGS1 NAB2 OSER1 HPN EEF1B2 ARRB2 IER3 DUSP1 GCK ZNF598 IER5 VPS37B ARID3B GLUL SNTA1 TUBA1B PIP4P1 PTBP1 PF4V1 AP3D1 EIF3H CNDP2 LPCAT2 STK11 NUDT22 GALNT6 SLC36A2 CAPN3 P4HB SMOX CNN2 NUCB1 ARL4C ZNF593 EPB41L2 SH3PXD2A MTHFR RPL3 CCR1 TF IP6K3 CSNK1G2 LYN MRPS18B RBPMS IFNAR2 HLA-DOA TPI1 STK11IP SLC25A45 TCN2 EXTL3 HMG20B ZNF217 AMFR HLA-DQB2 DUSP7 LRP1 FGD2 VIPR1 SURF4 MAPK7 WDR74 BCO2 SHQ1 PRKCD RPL14 TLR2 TCIRG1 HOMER3 RBFA RENBP ZNF628 CARD6 CNNM2 PLBD2 WDR81 VPS26C ESYT1 HCK BAHD1 APOBR PGS1 CD86 RTN4RL1 INAFM1 VPS35L SMAD7 UBASH3B NFKBIE TGIF1 FAM78A PGPEP1 RNF19B FLII NT5DC2 NR4A1 ZBTB7B NUBP1 IL33R FKBP15 FERRY3 FES ARHGAP22 CD14 CCL22 IL10RA SSBP4 SNN PKNOX1 SULT1A3 MGRN1 WHRN SESN2 OAT PCK2 PDGFB TRAPPC1 BMF BST2 CYTH4 ADCY7 MYO1G BCL2A1 ERGIC1 CA7 DEDD RILPL1 CTNS PGAP6 PABPC4 SLC10A6 RGS10 CHMP6 F11R FXYD5 LGALS1 BACH1 HSPB1 PTPRO RREB1 SARAF USF2 RPL35A EBI3 NINJ1 LAG3 BAG3 TTC7A LCN2 ARFRP1 MCL1 CSNK1E MMP19 AP1B1 ARL4D POLR1D IRAK2 MAP2K1 LTC4S SLC7A7 RTCB MAPKAPK3 MVP TNFRSF1A NFKB1 WAS GALNT10 FCER1G PYGM ME2 SGSM3 C3AR1 MRPL17 ARPC5L GRB2 TLNRD1 ACTR5 CCL3 GALNS PEPD
Column: NIHMS1534152-supplement-7.xlsx-Gene_list-microglia
Caption: selected genes from category 1, 2, and 3 corresponding to gene scoring criteria (https://gene.sfari.org/autdb/GS_Home.do); **Supplementary Table 6**

Paper: PMC6750256 (part 10 of 11)
